Gene lists read by software from the paper's tables and supplementary files (Rummagene). Names were converted to human gene symbols, whatever the organism studied; row order is not kept.

Genes (10): MTMR10 MTMR11 MTMR12 MTMR9 SBF1 SBF2 STYX STYXL1 STYXL2 TAB1
Column: ijms-22-06924.nxml--Pseudophosphatase_Name
Caption: of the known functions of pseudophosphatases and their implications in diseases is provided in **Table 1**  Pseudophosphatase Functions and Roles in DiseaseSBF13-PAPSBF2STYXL1, DUSP-24DUSP-27 (duplicated)MAP3K7IP1TNS1

Paper: PMC8269279
